Source: Rummagene, which extracts columns of genes from supplementary tables. Genes are given as human symbols even where the study used another organism, and not in the table's order.

Genes (20): BCL2 CASP8 CXCL10 E2F1 EGFR ERBB2 FASLG FOXO3 ICAM1 IL10 IL1B MMP2 MMP9 MYC MYD88 PTEN RHOA SOX2 STAT3 TGFB1
Column: ijms-27-00865.nxml-Table_1-Degree

Genes (20): AKT2 BCL2 BMPR2 CASP8 E2F1 EGFR IL10 IL1B MAT2A MMP9 MYC MYD88 PDCD4 PTEN RASA1 RHOA SOX2 STAT3 TGFB1 TGFBR2
Column: ijms-27-00865.nxml-Table_1-Bottleneck

Genes (20): BCL2 CASP8 CDK6 CXCL10 E2F1 EGFR ERBB2 FOXO3 ICAM1 IGF1R IL10 IL1B MMP2 MMP9 MYC PTEN RHOA STAT3 TGFB1 TLR2
Column: ijms-27-00865.nxml-Table_1-MCC

Genes (20): AKT2 BCL2 BMPR2 CASP8 E2F1 EGFR ERBB2 IL10 IL1B MMP2 MMP9 MYC MYD88 PDCD4 PTEN RASA1 RHOA SOX2 STAT3 TGFB1
Column: ijms-27-00865.nxml-Table_1-Stress; ijms-27-00865.nxml-Table_1-Betweenness

Genes (20): BCL2 CASP8 CXCL10 E2F1 EGFR ERBB2 FASLG FOXO3 ICAM1 IGF1R IL10 IL1B MMP2 MMP9 MYC PTEN RHOA SOX2 STAT3 TGFB1
Column: ijms-27-00865.nxml-Table_1-Closeness

Genes (20): BCL2 CASP8 CXCL10 E2F1 EGFR ERBB2 FASLG FOXO3 ICAM1 IGF1R IL10 IL1B MMP2 MMP9 MYC PTEN RHOA STAT3 TGFB1 TLR2
Column: ijms-27-00865.nxml-Table_1-EPC

Genes (20): BCL2 CASP8 CDK6 CXCL10 E2F1 EGFR ERBB2 FASLG FOXO3 ICAM1 IGF1R IL10 IL1B MMP2 MMP9 MYC PTEN RHOA STAT3 TGFB1
Column: ijms-27-00865.nxml-Table_1-MNC

Genes (12): BCL2 CASP8 E2F1 EGFR IL10 IL1B MMP9 MYC PTEN RHOA STAT3 TGFB1
Column: ijms-27-00865.nxml-Table_1-Overlap

Paper: PMC12841244
